Paper: PMC13547743
Gene lists read by software from the paper's tables and supplementary files (Rummagene). Names were converted to human gene symbols, whatever the organism studied; row order is not kept.

Column: CNR2-9-e70673-s001.xlsx-Table_S1-Design_of_core_gene_primers_Sequence_5_-_3
Genes (5): ACAT1, HMGCS2, PC, SUCLA2, SUCLG1
